Gene lists read by software from the paper's tables and supplementary files (Rummagene). Names were converted to human gene symbols, whatever the organism studied; row order is not kept.

Genes (5): RPS26 RPS16 RPS29 RPS18 PSMD1
Column: CHEM-32-e71541-s001.pdf-0-Page

Paper: PMC13729944
